Paper: PMC5085198
Gene lists read by software from the paper's tables and supplementary files (Rummagene). Names were converted to human gene symbols, whatever the organism studied; row order is not kept.

Column: oncotarget-07-34907.nxml--Post-NACT
Caption: given an intensified neoadjuvant treatment schedule and with long-term follow-up to observe metastatic progression [**1**]  Significantly altered serum proteins during neoadjuvant therapyGRNIGF2IGFBP7IL1RAPL2IL22IL6STLIFRMMP2NGFBNTF4RARRES2SIGLEC9SLC2A2THBS4TNFRSF11BPDGFAS100A12TMEFF2
Genes (10): ADIPOQ, ANG, IGFBP2, IL6ST, LCN2, LTBP1, MMP9, NCAM1, SAA1, TNFRSF11B

Column: oncotarget-07-34907.nxml--Evaluation
Genes (23): ACVR1, ADIPOQ, ANG, BMPR1A, CCL1, CCL11, CCL22, CCR6, CD14, CHRDL2, CSF1, CXCL2, EGFR, ERBB2, FGF13, FLT3LG, GCG, GRN, IGF2, IGFBP2, LCN2, LTBP1, MMP9

Column: oncotarget-07-34907.nxml--Unnamed_4
Genes (23): IGFBP3, IGFBP7, IL1RAPL2, IL27, IL6ST, LBP, LEPR, PDGFA, PDGFB, PF4, PLAU, PPBP, RARRES2, RELT, S100A12, SAA1, SIGLEC5, SIGLEC9, SLC2A2, TGFBR1, THBS1, THBS4, TNFRSF11B

Column: oncotarget-07-34907.nxml--Unnamed_6
Genes (20): ADIPOQ, ANG, ANGPT2, BDNF, BMPR1A, CCL11, CCR6, CD14, CHRDL2, CSF1, CTF1, CXCR1, CXCR5, CXCR6, ERBB2, ERBB4, FGF13, FLT3LG, LCN2, MMP9

Column: oncotarget-07-34907.nxml--Unnamed_8
Genes (18): GRN, IGF2, IGFBP7, IL1RAPL2, IL22, IL6ST, LIFR, MMP2, NGF, NTF4, PDGFA, RARRES2, S100A12, SIGLEC9, SLC2A2, THBS4, TMEFF2, TNFRSF11B
